Gene lists read by software from the paper's tables and supplementary files (Rummagene). Names were converted to human gene symbols, whatever the organism studied; row order is not kept.

Genes (18): AGFG2, AGR2, AKR1C3, AQP4, B3GNT9, FLG, GHRL, GKN1, HMGA2, HMGN2, HMGN4, LY6H, MT1G, S100P, TAF15, TSPAN8, UCHL1, UMODL1
Column: WJG-29-2932.nxml--Unnamed_1
Caption: total, 4111 proteins were quantified with a false discovery rate < 0.01 in all 1**2**  The top 10 upregulated and downregulated proteinsP29400LY6HHMGN2HMGN4FLGHMGA2B3GNT9TAF15AGFG2UCHL1Q96BQ1UMODL1S100PMT1GAKR1C3GHRLGKN1AGR2TSPAN8AQP4

Genes (11): AGFG2, B3GNT9, COL4A5, FAM3D, FLG, HMGA2, HMGN2, HMGN4, LY6H, TAF15, UCHL1
Column: WJG-29-2932.pdf-2-Unnamed_1

Paper: PMC10237090
